Paper: PMC5025555 (part 10 of 25)
Source: Rummagene, which extracts columns of genes from supplementary tables. Genes are given as human symbols even where the study used another organism, and not in the table's order.

Column: 12864_2016_3077_MOESM2_ESM.xlsx-Sheet_S5-Unnamed_59
Genes (733): ADNP, ADNP2, AEBP1, AHCTF1, AHRR, AKNA, AKT1, ALK, ALX3, ALX4, ANKRD30A, ANKRD30B, APBB2, ARID3A, ARID3B, ARID5A, ARRB1, ARX, ASCL2, ASH1L, ATF3, ATF5, ATF7IP, ATMIN, ATOH8, BACH2, BARHL1, BARHL2, BARX1, BARX2, BAZ1B, BAZ2A, BCL11B, BCL3, BCL6, BCOR, BHLHE41, BMAL1, BMPR1A, BNC2, BPTF, BRD3, BRD7, BRF1, BRF2, CAMK1, CAMK1D, CAMK2A, CAMTA2, CASZ1, CBFA2T3, CBFB, CBL, CC2D1B, CCNA1, CCND1, CCND2, CCND3, CD40, CDCA4, CDCA7, CDCA7L, CDH1, CDK5, CDK9, CDX2, CDYL, CEBPA, CEBPB, CEBPG, CERS2, CERS4, CFLAR, CHD4, CITED2, CLU, CMIP, CNBP, CREB3L1, CREB5, CREBBP, CREBRF, CREM, CRTC1, CRY2, CSRNP1, CTBP1, CTDP1, CUX1, CUX2, DAB2IP, DACH1, DACT2, DBP, DBX1, DDX3X, DEAF1, DGKQ, DHX9, DIDO1, DLX1, DLX2, DLX4, DLX5, DLX6, DMBX1, DMRT2, DMRT3, DMRTA2, DPF1, DRGX, DUSP26, DYNC2I1, DYRK2, E2F3, E2F6, EBF1, EBF2, EBF3, EBF4, EGR1, EGR3, EGR4, ELF2, ELF3, ELF4, ELK3, ELOA, EMX1, EMX2, EN1, EN2, ENO1, EOMES, EP300, EPAS1, ERCC3, ERG, ESR2, ESRRA, ETHE1, ETS1, ETS2, ETV2, ETV5, ETV6, EVX1, EVX2, EZH2, FEV, FIGLA, FLNA, FOS, FOSB, FOSL2, FOXA2, FOXA3, FOXB2, FOXC1, FOXC2, FOXD1, FOXD2, FOXD3, FOXD4, FOXE1, FOXF1, FOXF2, FOXG1, FOXH1, FOXI2, FOXJ1, FOXJ2, FOXJ3, FOXK1, FOXK2, FOXL1, FOXL2, FOXM1, FOXN1, FOXN3, FOXO1, FOXO3, FOXO6, FOXP1, FOXP2, FOXP4, FOXQ1, FZD1, FZD4, GAS6, GAS7, GATA2, GATA3, GATA4, GATA5, GATA6, GATAD2A, GBX1, GFI1, GLI1, GLI2, GLI3, GLI4, GLIS2, GLIS3, GRHL1, GSX1, GSX2, GTF2A1, GTF2E2, GTF2H5, GTF2IRD1, GTF3A, HDAC11, HDAC3, HDAC5, HDAC7, HELT, HES1, HES2, HES3, HES4, HES5, HEY1, HEY2, HEYL, HIC1, HIVEP1, HIVEP2, HIVEP3, HLF, HLX, HMGA1, HMGA2, HMOX1, HMX1, HMX2, HNF1B, HNF4A, HOXA13, HOXA2, HOXB4, HOXB9, HOXC12, HOXC13, HOXC4, HOXD1, HOXD11, HOXD4, HR, HRAS, HTT, ID1, ID2, IKBKB, IKZF4, INSM1, IRF1, IRF2, IRF4, IRF5, IRF7, IRF8, IRX1, IRX2, IRX3, IRX4, IRX5, IRX6, ISL1, ISL2, IVNS1ABP, JAZF1, JDP2, JMY, JUN, JUNB, JUND, JUP, KAT2A, KAT2B, KAT6A, KAT6B, KCTD1, KCTD15, KDM5B, KIF7, KLF10, KLF11, KLF12, KLF13, KLF14, KLF15, KLF16, KLF17, KLF2, KLF4, KLF6, KLF9, KRAS, L3MBTL1, L3MBTL4, LBX1, LBX2, LCOR, LDB1, LEF1, LHX1, LHX2, LHX3, LHX4, LHX5, LHX6, LITAF, LMO4, LMX1A, LMX1B, LRP8, LZTR1, LZTS1, MACROH2A1, MAD2L2, MAF, MAFA, MAFB, MAFF, MAFG, MALT1, MAMSTR, MAP3K7, MAPK11, MAPK7, MAPK8, MAZ, MECOM, MECP2, MED13, MED14, MED24, MEF2C, MEF2D, MEIS1, MEIS2, MEIS3, MESP1, MET, METTL21A, MMP14, MNT, MNX1, MORF4L1, MORF4L2, MRPL36, MSC, MSX1, MSX2, MTA1, MTDH, MXI1, MYB, MYC, MYCN, MYOD1, MYOG, MYPOP, MYT1, NAB1, NAB2, NACC2, NCOA1, NDN, NEUROD1, NEUROD2, NEUROG1, NEUROG2, NFAM1, NFAT5, NFATC1, NFATC2, NFE2L3, NFIA, NFIB, NFIC, NFIL3, NFIX, NFKBIA, NFYA, NGF, NHLH2, NKX1-1, NKX1-2, NKX2-1, NKX2-2, NKX2-3, NKX2-4, NKX2-5, NKX2-8, NKX3-2, NKX6-2, NKX6-3, NOBOX, NOCT, NOD2, NOTCH1, NPAS1, NPAS2, NR1H2, NR2E1, NR2F1, NR2F2, NR2F6, NR3C1, NR3C2, NR4A1, NR4A2, NR4A3, NR5A1, NR5A2, NR6A1, NRF1, NTHL1, NTRK1, OCA2, OLIG2, OLIG3, ONECUT1, ONECUT2, ONECUT3, OPTN, ORAI1, OSR1, OTP, OTULIN, OTX1, OTX2, OVOL1, OVOL2, PARP1, PATZ1, PAX2, PAX3, PAX5, PAX6, PAX7, PAX8, PAX9, PBX3, PCBD1, PDGFC, PDLIM1, PDX1, PEG3, PER2, PGR, PHC2, PHF1, PHOX2A, PHOX2B, PHTF2, PIAS4, PIM1, PITX2, PKNOX1, PKNOX2, PLAGL1, PLPP3, PMF1, POGZ, POLR2D, POU2F2, POU2F3, POU3F1, POU3F2, POU3F3, POU4F1, POU4F2, POU4F3, POU6F1, PPARA, PPARGC1B, PRCC, PRDM1, PRDM14, PRDM2, PRDM5, PRKAA1, PRKCB, PRKCD, PRKCE, PRKCZ, PRKD1, PRKD2, PRMT2, PROX1, PRRX1, PRRX2, PTCH1, PTF1A, PTGIS, PTTG1IP, PUF60, PURA, RARG, RAX, RAX2, RB1, RBFOX2, RBL1, RBPJ, RCAN1, RCOR1, RCOR2, RELT, RERE, REST, REXO4, RFX1, RFX4, RGCC, RIPK1, RIPK4, RLIM, RNF19A, RNF4, RORA, RORB, RPS6KA1, RPS6KA4, RPS6KA5, RREB1, RUNX1, RUNX3, RXRA, SALL1, SALL3, SALL4, SATB2, SCAND3, SCARF1, SCGB3A1, SCMH1, SCML2, SETD6, SFRP5, SHH, SIAH1, SIK1, SIM2, SIN3A, SIX1, SIX2, SIX3, SKI, SKOR1, SLC2A4RG, SMAD3, SMAD6, SMAD7, SMAD9, SMARCA4, SMO, SNAI2, SNAI3, SNAPC1, SOST, SOX1, SOX10, SOX11, SOX12, SOX13, SOX15, SOX17, SOX2, SOX21, SOX3, SOX4, SOX8, SOX9, SP100, SP3, SP8, SPDEF, SPEN, SPHK1, SRCAP, SREBF1, SREBF2, SRF, STAT1, STAT5A, STAT5B, SUPT4H1, SUPT6H, TAF1B, TAF4, TAF5L, TAF6L, TAL1, TARDBP, TBX1, TBX15, TBX18, TBX20, TBX3, TBX4, TBX5, TBXT, TCEA2, TCF12, TCF15, TCF20, TCF21, TCF24, TCF25, TCF3, TCF7, TCF7L2, TCFL5, TEAD1, TEAD3, TEAD4, TEF, TFAP2A, TFAP2B, TFAP2C, TFAP2E, TFAP4, TFCP2L1, TFDP2, TFEB, THRB, TICAM1, TLE1, TLE4, TLR4, TLX1, TLX3, TNFAIP3, TNFRSF11A, TNIP2, TP73, TRAF2, TRAF3, TRIB1, TRIM13, TRIM14, TRIM25, TRIM28, TRIM31, TRIM32, TRIM62, TRIM8, TRPS1, TSC22D1, TSC22D2, TSC22D3, TSHZ3, TWIST1, UBE2I, UBP1, UBTF, UNCX, URI1, USF1, USF2, USP7, UTF1, VAX1, VEGFA, VEZF1, VSX1, VSX2, WNT10B, WNT3A, WNT5A, WT1, WWTR1, XBP1, XPO1, YAP1, YWHAZ, YY1, ZBTB16, ZBTB17, ZBTB25, ZBTB38, ZC3H12A, ZEB1, ZEB2, ZFAT, ZFHX3, ZFHX4, ZFP36L1, ZFP36L2, ZFP37, ZFP82, ZFPM1, ZGPAT, ZHX1, ZHX2, ZHX3, ZIC1, ZIC2, ZIC3, ZIC5, ZNF12, ZNF135, ZNF148, ZNF2, ZNF217, ZNF274, ZNF354B, ZNF354C, ZNF367, ZNF396, ZNF398, ZNF410, ZNF423, ZNF429, ZNF438, ZNF467, ZNF496, ZNF518B, ZNF521, ZNF565, ZNF605, ZNF629, ZNF696, ZNF750, ZNF75D, ZNF770, ZNF789, ZXDC

Column: 12864_2016_3077_MOESM2_ESM.xlsx-Sheet_S5-Unnamed_60
Genes (659): ABT1, ADAM8, ADNP, ADNP2, AFF4, AGT, AHR, AHRR, AKNA, AKT1, APBB2, APEX1, ARHGAP35, ARHGEF2, ARID3A, ARID4A, ARID5A, ARID5B, ARRB1, ARRB2, ASCL2, ASH1L, ASPSCR1, ATF1, ATF3, ATF4, ATF6, ATF7IP, ATF7IP2, ATOH8, BACH1, BACH2, BARHL2, BARX1, BAZ2A, BBX, BCL11B, BCL2L1, BCL3, BCL6, BCLAF1, BCOR, BHLHE40, BHLHE41, BPTF, BRD3, BRD7, BRF2, BTF3L4, BTG2, CAMK1, CAMK1D, CASZ1, CAVIN1, CBL, CC2D1B, CCND1, CCND3, CD19, CDCA4, CDCA7, CDH1, CDK3, CDK5, CDK9, CEBPA, CEBPB, CEBPD, CEBPE, CEBPG, CERS2, CERS4, CERS6, CFAP20, CFLAR, CHD4, CITED2, CITED4, CLU, CMIP, CMKLR1, CNOT7, COMMD7, CREB3, CREB3L1, CREB3L2, CREB3L3, CREB3L4, CREBBP, CREBRF, CREM, CRTC1, CRY1, CRY2, CSNK2A2, CTBP1, CTCF, CTDP1, CTNNB1, CTNNBIP1, CUX1, CYLD, DAB2IP, DACT2, DBP, DBX1, DDX3X, DEAF1, DEDD2, DGKQ, DIDO1, DLX1, DLX2, DLX3, DLX4, DLX5, DLX6, DMRT1, DMRTA2, DPF1, DRGX, DYNC2I1, DYRK2, E2F3, E2F5, E2F6, EBF2, EBF3, EBF4, EEF1A1, EGR1, EGR3, ELF2, ELF3, ELF4, ELF5, ELK4, EMX1, ENC1, ENO1, ENPP2, EOMES, EP300, EPAS1, ERCC4, ESR1, ESRRA, ETS2, ETV4, ETV5, ETV6, FBXW7, FEV, FLNA, FOS, FOSB, FOSL2, FOXA2, FOXC1, FOXD1, FOXE1, FOXF1, FOXF2, FOXG1, FOXJ1, FOXJ3, FOXK2, FOXN2, FOXO1, FOXO3, FOXO4, FOXP1, FOXP4, FOXQ1, GABPB1, GATA2, GATA4, GATA6, GATAD2A, GBX2, GFI1, GFI1B, GLI1, GLI2, GLI4, GLIS2, GPBP1, GPBP1L1, GRHL1, GTF2A1, GTF2B, GTF2E2, GTF2H1, GTF2H5, GTF2I, GTF2IRD1, HAX1, HDAC2, HDAC4, HDAC7, HES1, HES2, HES3, HES4, HES6, HEY1, HHEX, HIC1, HIPK2, HIVEP1, HIVEP2, HLF, HMG20A, HMGA1, HMGA2, HMGB1, HMOX1, HNF1A, HNF1B, HNF4A, HNRNPD, HOXA4, HOXB7, HOXC12, HOXC13, HOXC9, HOXD1, HOXD10, HOXD4, HR, HRAS, HSF1, HTT, ID1, ID2, ID3, IKBKB, INSM1, IRF1, IRF2, IRF4, IRF5, IRF7, IRX3, IRX5, IRX6, ISL2, ITCH, IWS1, JAZF1, JMY, JUN, JUNB, JUND, JUP, KAT2B, KAT5, KAT6A, KAT6B, KAT8, KCTD1, KCTD15, KDM1A, KDM5B, KLF10, KLF11, KLF12, KLF13, KLF15, KLF16, KLF2, KLF3, KLF4, KLF6, KLF7, KLF9, L3MBTL1, L3MBTL4, LBX1, LBX2, LCOR, LDB1, LHX1, LHX2, LHX3, LHX4, LHX6, LIF, LITAF, LMO4, LMX1B, LRP8, LZTR1, MACROH2A1, MAF, MAFA, MAFB, MAFF, MAFG, MAFK, MALT1, MAMSTR, MAPK3, MAPK9, MAX, MAZ, MDFI, MED13, MED24, MEF2D, MEIS1, MEOX1, METTL21A, MGA, MLLT10, MLX, MLXIPL, MNT, MNX1, MORF4L2, MRPL36, MSX1, MTA1, MTDH, MXI1, MYBL2, MYC, MYCN, MYNN, MYT1, MZF1, NAB1, NAB2, NACC2, NCOA1, NCOA6, NF1, NFATC1, NFATC2, NFATC3, NFATC4, NFE2L2, NFE2L3, NFIA, NFIB, NFIC, NFIL3, NFIX, NFKB1, NFKB2, NFKBIA, NFKBID, NFKBIE, NFKBIZ, NFX1, NFYA, NFYC, NKX2-1, NKX2-2, NKX2-3, NKX3-2, NLRC5, NOTCH1, NPAS1, NPAS2, NR0B2, NR1D1, NR1H2, NR2C1, NR2C2, NR2F1, NR2F2, NR2F6, NR3C1, NR3C2, NR4A1, NR4A2, NR4A3, NR5A1, NR6A1, NRF1, OCA2, OLIG3, ONECUT2, ONECUT3, ORAI1, ORC6, OSR1, OTX1, OVOL2, PASD1, PATZ1, PAX2, PAX3, PAX6, PAX8, PAX9, PBX3, PDGFC, PEG3, PER2, PHC2, PHF20, PHF8, PIAS1, PIM1, PKNOX1, PKNOX2, PLAGL2, PLPP3, POGZ, POLR1G, POLR2B, POLR2C, POLR2D, POLR2H, POU2F1, POU3F1, POU3F2, POU3F3, POU5F1B, POU6F1, PPARA, PRCC, PRDM16, PRDM4, PRKAA1, PRKCA, PRKCB, PRKCD, PRKCE, PRKCZ, PRKD1, PRKD2, PRMT2, PRNP, PROX1, PSIP1, PSMA6, PSMA7, PTCH1, PTGIS, PTTG1, PTTG1IP, PURA, RAD23B, RARA, RARG, RBCK1, RBFOX2, RBL1, RBPJ, RCOR1, RCOR2, RELN, RERE, REST, RFX1, RFX3, RFX8, RGCC, RIPK1, RIPK4, RNF19A, RNF4, RORC, RPS3, RPS6KA1, RPTOR, RREB1, RUNX3, RXRA, RXRB, SALL1, SALL2, SALL3, SATB2, SCAND3, SCMH1, SCRT1, SCRT2, SEBOX, SETD6, SHH, SIAH1, SIK1, SIM2, SIN3A, SIX1, SIX2, SIX3, SIX4, SIX5, SKI, SKOR1, SLC2A4RG, SMAD2, SMAD3, SMAD6, SMAD7, SNAI1, SNAI3, SND1, SOX11, SOX12, SOX4, SOX8, SOX9, SP1, SP3, SPEN, SPHK1, SPOPL, SRCAP, SREBF1, SREBF2, SRF, STAT3, STAT5B, STAT6, STK4, STRN3, SUMO1, SUPT3H, SUPT4H1, TAB2, TACC1, TACC3, TAF12, TAF1B, TAF4, TAF6, TAF6L, TAX1BP1, TBK1, TBX1, TBX15, TBX2, TBX4, TBX6, TCEA2, TCF20, TCF23, TCF25, TCF3, TCF7, TCF7L1, TCF7L2, TCFL5, TEAD1, TEAD3, TEAD4, TEF, TFAP2C, TFAP4, TFB1M, TFCP2L1, TFDP1, TFEB, TFEC, TGFB1, TGFBR3, TGIF1, TGIF2, THAP11, THRB, TLE1, TLE4, TLX3, TNFAIP3, TNFRSF11A, TNIP2, TRADD, TRAF2, TRAF3, TRERF1, TRIB1, TRIB2, TRIM25, TRIM31, TRIM40, TRIM62, TRIM8, TSC22D1, TSC22D2, TSHZ1, TULP4, TUT4, TXN, UBB, UBC, UBE2I, UBE2V1, UBP1, UBR5, UBTF, UNCX, URI1, USF2, USP7, VAX2, VDR, VEGFA, VEZF1, VSX2, WFS1, WNT1, WNT3A, WNT5A, WWOX, WWTR1, XBP1, XPO1, YAP1, YWHAZ, ZBTB1, ZBTB20, ZBTB35, ZBTB48, ZC3H12A, ZEB1, ZEB2, ZFAT, ZFHX3, ZFP36L1, ZFP36L2, ZFPM1, ZHX1, ZHX3, ZIC2, ZIM2, ZKSCAN4, ZMYM2, ZMYND8, ZNF12, ZNF133, ZNF148, ZNF217, ZNF267, ZNF274, ZNF292, ZNF311, ZNF367, ZNF398, ZNF423, ZNF432, ZNF444, ZNF467, ZNF496, ZNF500, ZNF621, ZNF623, ZNF668, ZNF696, ZNF750, ZNF782, ZSCAN22, ZSCAN30, ZSCAN4

Column: 12864_2016_3077_MOESM2_ESM.xlsx-Sheet_S5-Unnamed_61
Genes (631): ABRA, ABT1, ADAM8, ADD1, ADNP, ADNP2, AEBP1, AFF4, AHRR, AKNA, AKT1, ALX1, ALX3, ALX4, ANKRD42, ANXA3, APBB1, APBB2, AR, ARHGEF2, ARID3A, ARID4A, ARID5A, ARID5B, ARRB1, ARRB2, ASPSCR1, ATF1, ATF3, ATF4, ATF7IP, ATG7, ATOH8, BACH1, BACH2, BATF3, BAZ2A, BCL10, BCL2L1, BCL3, BCL6, BCLAF1, BCOR, BHLHE40, BHLHE41, BIRC2, BMAL1, BMPR1A, BMX, BNC2, BRD3, BTG2, CAMK1D, CAT, CAVIN1, CBL, CBX5, CC2D1B, CCND1, CCND3, CCNH, CD19, CD34, CD36, CDCA7L, CDK5, CDK9, CDKN2A, CDYL, CEBPA, CEBPB, CEBPD, CEBPG, CEP162, CERS5, CFLAR, CHD4, CITED2, CITED4, CLU, CNOT7, COMMD6, COMMD7, CREB1, CREB3, CREB3L1, CREB3L2, CREB3L4, CREB5, CREBBP, CREBRF, CREM, CRY1, CRY2, CSRNP1, CTBP1, CTCF, CTDP1, CTNNB1, CUX1, CYTL1, DAB2IP, DAP, DBP, DBX1, DDIT3, DDX3X, DHX9, DIDO1, DLX1, DLX2, DMRT1, DPF1, DRAP1, DYRK2, E2F3, EBF1, EBF3, EDA2R, EDEM2, EEF1A1, EGR1, EGR3, ELF1, ELF2, ELF4, ELK3, ELK4, ELOA, EMX2, ENC1, ENO1, ENPP2, EP300, EPAS1, ERCC4, ESR1, ESRRA, ESRRB, ETHE1, ETS1, ETS2, ETV1, ETV2, ETV3, ETV4, ETV6, FER, FLNA, FOS, FOSB, FOSL2, FOXC1, FOXC2, FOXD1, FOXD2, FOXF1, FOXF2, FOXJ2, FOXK1, FOXK2, FOXL1, FOXL2, FOXN2, FOXO3, FOXP1, FOXP2, FOXP4, FOXQ1, FOXS1, FZD2, GABPB1, GAS6, GATA2, GATAD2A, GBX2, GFI1, GLI1, GLI2, GLI3, GLI4, GLIS2, GLIS3, GPBP1, GPBP1L1, GREM1, GRHL1, GRHL2, GSK3B, GTF2A1, GTF2B, GTF2H1, GTF2H5, GTF2IRD1, GTF3C1, HCFC1, HDAC5, HDAC7, HES1, HES3, HES4, HEY1, HEYL, HIC1, HIF3A, HIVEP1, HIVEP2, HIVEP3, HMG20A, HMGA2, HMGB1, HMGB2, HMOX1, HNRNPK, HOXA11, HOXA4, HOXA6, HOXB1, HOXB2, HOXB7, HOXC11, HOXC13, HOXC4, HOXC9, HOXD10, HOXD3, HRAS, HSF1, HTT, ICAM1, ID1, ID2, ID3, IKBKB, IL1B, IL6, IRAG1, IRAK3, IRF1, IRF7, IRX1, IRX5, ISL1, ISL2, IVNS1ABP, JAZF1, JUN, JUNB, JUND, JUP, KAT2B, KAT5, KAT6A, KAT6B, KDM3A, KDM5B, KIRREL1, KIT, KLF10, KLF11, KLF12, KLF13, KLF14, KLF15, KLF16, KLF2, KLF4, KLF6, KLF7, KLF9, KRAS, LBX2, LCOR, LDB1, LHX1, LHX2, LIF, LITAF, LMO4, LMX1B, LZTR1, LZTS1, MACROH2A1, MAD2L2, MAF, MAFB, MAFF, MAFG, MAFK, MALT1, MAMSTR, MAP3K10, MAPK1, MAPK10, MAPK11, MAPK3, MAPK8, MAX, MAZ, MECP2, MED13, MED24, MEF2C, MEF2D, MEIS1, MEIS2, MEOX2, MESP2, MET, METTL21A, MGA, MID1, MITF, MKX, MLX, MMP14, MNT, MORF4L2, MRPL36, MRTFA, MRTFB, MSC, MSRB2, MSX2, MTF2, MXI1, MYBL2, MYC, MYNN, MYOCD, MZF1, NAB1, NAB2, NACC2, NCOA1, NCOA6, NCOR1, NFAT5, NFATC1, NFATC2, NFATC3, NFATC4, NFE2L1, NFE2L2, NFE2L3, NFIB, NFIC, NFIL3, NFIX, NFKB1, NFKB2, NFKBIA, NFKBID, NFX1, NGF, NLK, NLRC5, NOC2L, NOD1, NOD2, NPAS1, NPAS2, NPM1, NR1D1, NR2C1, NR2C2, NR2F1, NR2F2, NR2F6, NR3C1, NR4A2, NR4A3, NR6A1, NTHL1, ORAI1, ORC6, PARD6A, PATZ1, PAX6, PAX8, PBX3, PBX4, PCGF2, PDGFC, PELI1, PER1, PER2, PFDN1, PHC2, PHF20, PIAS4, PIM1, PITX1, PITX3, PKD1, PKNOX1, PLPP3, POGZ, POLR1G, POU3F1, POU3F2, POU5F1B, PPARA, PPARD, PPP1R13L, PRCC, PRDM1, PRDM5, PRKAA1, PRKCA, PRKCD, PRKCH, PRKCQ, PRKD1, PRKD2, PRMT2, PRNP, PROX1, PRRX1, PRRX2, PSMA7, PTCH1, PTEN, PTGIS, PTTG1, PTTG1IP, RAB23, RAD23B, RARA, RARG, RASSF1, RBFOX2, RBPJ, RCOR1, RCOR2, REL, RELB, RELT, RERE, REST, RFX5, RFX8, RGCC, RIPK1, RIPK2, RNF31, RORA, RREB1, RUNX3, RXRA, SALL1, SATB2, SF1, SGK1, SHH, SHOX2, SIAH1, SIK1, SIM1, SIN3A, SIRT1, SIRT2, SIVA1, SIX1, SIX2, SIX3, SIX4, SIX5, SKOR1, SLC2A4RG, SMAD2, SMAD3, SMAD6, SMAD7, SNAI1, SNAI2, SOX11, SOX12, SOX4, SOX9, SP1, SP100, SP3, SP7, SPEN, SPOPL, SRCAP, SREBF1, STAT1, STAT4, STAT5A, STAT6, STK4, STON1, STRN3, SUB1, SUPT3H, SUPT4H1, SUPT6H, TAB2, TACC1, TACC3, TAF1B, TAF1C, TAF4, TAF6L, TAX1BP1, TBK1, TBL1X, TBPL2, TBX15, TBX18, TBX3, TBX5, TCEA1, TCEA2, TCF21, TCF25, TCF4, TCF7, TCF7L1, TCF7L2, TEAD1, TEAD2, TEAD3, TEAD4, TEF, TFAM, TFAP2A, TFAP2C, TFAP4, TFB1M, TFCP2L1, TFE3, TFEB, TGFB1, TGFBR3, TGIF1, TGIF2, THBS1, TICAM1, TLE1, TLE4, TLR9, TNFSF18, TNFSF4, TONSL, TRAF1, TRAF2, TRAF3, TRAF5, TRERF1, TRIB1, TRIB2, TRIM13, TRIM25, TRIM32, TRIM62, TRIM8, TSC22D1, TSC22D2, TSC22D3, TSC22D4, TSHZ1, TULP4, TUT4, TWIST1, TWIST2, UBC, UBE2I, UBE2V1, UBP1, UBTF, USF2, VEGFA, VEZF1, WNT10B, WNT5A, WWTR1, XBP1, XPC, XPO1, YAF2, YAP1, YBX1, YEATS4, YWHAZ, YY1, ZBTB1, ZBTB17, ZBTB20, ZBTB35, ZBTB38, ZC3H12A, ZEB1, ZEB2, ZFHX3, ZFHX4, ZFP36L1, ZFP36L2, ZFPM1, ZHX2, ZHX3, ZKSCAN3, ZKSCAN5, ZMYM2, ZMYND8, ZNF217, ZNF225, ZNF235, ZNF274, ZNF292, ZNF311, ZNF320, ZNF384, ZNF396, ZNF398, ZNF423, ZNF436, ZNF438, ZNF518B, ZNF521, ZNF622, ZNF628, ZNF639, ZNF668, ZNF7, ZNF75D, ZNF789, ZNF83, ZXDC

Column: 12864_2016_3077_MOESM2_ESM.xlsx-Sheet_S5-Unnamed_62
Genes (537): ABRA, ABT1, ADAM8, ADNP, AFF1, AFF4, AHRR, AIM2, AKNA, ALX1, ALX4, APBB2, APEX1, ARHGEF2, ARID3A, ARID3B, ARID5A, ARID5B, ARRB1, ATF1, ATF4, ATF7IP, ATG7, ATMIN, BACH1, BACH2, BARHL1, BATF3, BAZ2A, BBS10, BCL10, BCL11B, BCL3, BCL6, BCLAF1, BCOR, BHLHE40, BHLHE41, BIRC2, BMAL1, BMPR1A, BNC2, BTAF1, BTG2, CAMK1D, CAMK1G, CARD8, CAVIN1, CBX5, CCND1, CCND2, CCND3, CD36, CDCA4, CDK5, CDKN2A, CDX1, CEBPB, CEBPD, CEP162, CERS6, CFLAR, CHD4, CITED2, CITED4, CLOCK, CMIP, CNOT7, COMMD7, CREB3, CREB3L1, CREB3L2, CREB5, CREBRF, CREM, CSRNP1, CSRNP3, CTBP1, CTDP1, DAB2IP, DAP, DBP, DBX1, DCSTAMP, DDX3X, DHX9, DIDO1, DLX2, DLX4, DMRTB1, DRGX, DROSHA, DYRK2, E2F2, E2F3, EDA2R, EDEM2, EEF1A1, EGR1, EGR3, ELF1, ELF2, ELK3, ELK4, EN1, ENO1, ENPP2, EP300, EPAS1, ERC1, ERCC2, ERCC4, ESRRA, ETS1, ETS2, ETV1, ETV2, ETV6, EZH2, FBXW7, FHL2, FIZ1, FLNA, FOS, FOSB, FOSL2, FOXC1, FOXD2, FOXE1, FOXF1, FOXF2, FOXJ2, FOXK2, FOXL1, FOXO3, FOXP1, FOXP4, FOXQ1, FOXS1, FZD1, GAS6, GAS7, GLI1, GLI3, GLI4, GLIS2, GLIS3, GPBP1, GPBP1L1, GRHL1, GRHL3, GSK3B, GTF2A1, GTF2H5, GTF2IRD1, GTF3C1, HCLS1, HDAC5, HDAC7, HES1, HES3, HES4, HES6, HEY1, HHEX, HIC1, HIF1A, HIF3A, HIPK2, HIVEP1, HIVEP2, HIVEP3, HLX, HMG20A, HMGA1, HMGA2, HNRNPK, HOPX, HOXA11, HOXA4, HOXA6, HOXA9, HOXB1, HOXB2, HOXC11, HRAS, HTT, ID1, ID2, ID3, IKBKB, IL1B, IL6, INSM1, IRAG1, IRF1, IRF7, IRF8, IRX3, IRX5, ISL1, ISL2, IVNS1ABP, IWS1, JAZF1, JUN, JUNB, JUND, KAT2B, KAT5, KAT6A, KAT6B, KCTD1, KCTD15, KIRREL1, KIT, KLF10, KLF13, KLF14, KLF16, KLF2, KLF4, KLF5, KLF6, KLF7, KLF9, KRAS, LBX2, LCOR, LDB1, LDB2, LHX1, LHX2, LIF, LMO4, MACROH2A1, MAFA, MAFF, MAFG, MAFK, MALT1, MAMSTR, MAP3K10, MAPK10, MAPK11, MAPK3, MAPK7, MAX, MAZ, MDFIC, MECOM, MED24, MEF2C, MEF2D, MEIS1, MEIS2, MEOX2, MESP2, MET, METTL21A, MKX, MLX, MMP14, MNT, MRPL36, MRTFB, MSRB2, MSX1, MSX2, MTA2, MTPN, MXI1, MYBBP1A, MYNN, NAB1, NCOR1, NEUROD1, NEUROG1, NFAT5, NFATC1, NFATC2, NFATC3, NFATC4, NFE2L1, NFIA, NFIB, NFIC, NFIL3, NFIX, NFKB1, NFKB2, NFKBIA, NFKBID, NFKBIE, NFX1, NFYC, NGF, NKX6-3, NLK, NOCT, NOD1, NOD2, NOTCH1, NOTCH2, NPAS1, NPAS2, NR1D1, NR1D2, NR1H2, NR2C1, NR2F1, NR2F2, NR3C1, NR4A2, NR4A3, NR6A1, NTRK1, ORAI1, OSR1, OTULIN, PARP1, PATZ1, PAX6, PBX1, PBX3, PCGF2, PELI1, PER1, PER2, PFDN1, PHC2, PHF20, PHTF2, PIDD1, PIM1, PITX1, PKNOX1, PLA2G10, PLPP3, PMF1, POLR2C, POU3F1, POU5F2, PPARA, PPP1R13L, PRCC, PRDM1, PRKCA, PRKCD, PRKCE, PRKCH, PRKD1, PRMT2, PRNP, PRRX1, PRRX2, PTCH1, PTGIS, PTHLH, PTTG1, RAB23, RARA, RARG, RASSF1, RB1CC1, RBBP8, RBFOX2, RBPJ, RCOR1, RCOR2, REL, RERE, RFX1, RFX8, RGCC, RIPK1, RIPK4, RNF10, RNF4, RORA, RPS27A, RPS6KA5, RREB1, RUNX1T1, RXRA, SALL1, SATB2, SCAND1, SGK1, SIAH1, SIK1, SIM1, SIN3A, SIRT1, SIVA1, SIX1, SIX5, SKOR1, SMAD2, SMAD3, SMAD4, SMAD6, SMAD7, SNAI1, SNAI2, SOX12, SOX9, SP1, SP3, SPHK1, SREBF1, SREBF2, SRF, STAT5A, STAT5B, STAT6, STING1, STK4, STRN3, SUB1, SUPT3H, TAB2, TACC1, TAF10, TAF12, TAF1B, TBK1, TBL1X, TBPL2, TBX18, TBX2, TBX3, TBX4, TBX5, TCF12, TCF25, TCF4, TCF7L1, TCF7L2, TEAD1, TEAD2, TEAD3, TEAD4, TEF, TFAP2A, TFAP2C, TFAP4, TFB1M, TFCP2, TFCP2L1, TFE3, TFEC, TGFB1, TGFBR3, TGIF1, TGIF2, THBS1, TICAM1, TLE4, TLR9, TNFAIP3, TNFSF18, TNFSF4, TRAF1, TRAF2, TRAF3, TRAF6, TRERF1, TRIB1, TRIB2, TRIM25, TRIM26, TRIM27, TRIM62, TRIM8, TRPS1, TRRAP, TSC22D2, TSC22D3, TTC8, TWIST1, TWIST2, UBC, UBE2V1, URI1, USF2, VEGFA, VEZF1, VPS72, WNT2, WNT5A, YAP1, YBX1, YEATS4, YWHAZ, YY1, ZBTB1, ZBTB17, ZBTB35, ZBTB38, ZBTB4, ZC3H12A, ZEB2, ZFAT, ZFHX3, ZFP36L1, ZFP36L2, ZFPM1, ZHX2, ZHX3, ZKSCAN3, ZKSCAN5, ZMYND8, ZNF12, ZNF146, ZNF217, ZNF225, ZNF263, ZNF274, ZNF302, ZNF311, ZNF367, ZNF384, ZNF423, ZNF436, ZNF438, ZNF496, ZNF518B, ZNF521, ZNF668, ZNF696, ZNF75D, ZNF782, ZNF789, ZNF83, ZSCAN20, ZXDC

Column: 12864_2016_3077_MOESM2_ESM.xlsx-Sheet_S5-Unnamed_63
Genes (554): ABRA, ABT1, ADAM8, ADNP, ADNP2, AEBP1, AFF1, AFF4, AHCTF1, AHR, AHRR, AKNA, AKT1, APBB2, ARHGEF2, ARID3A, ARID3B, ARID5B, ASH1L, ATF1, ATF3, ATF4, ATF7IP, BACH1, BACH2, BARX1, BATF3, BCL10, BCL3, BCL6, BCLAF1, BCOR, BHLHE40, BHLHE41, BMAL1, BMP7, BMPR1A, BNC2, BRD3, BRF2, BTAF1, CAMTA2, CCND1, CCND3, CD36, CDCA4, CDK5, CDK9, CDKN2A, CDYL, CEBPB, CEBPD, CEP162, CERS2, CFLAR, CHD4, CITED2, CLU, CMIP, CMKLR1, CNOT7, COMMD1, COMMD6, CREB3, CREB3L1, CREB3L2, CREB3L4, CREB5, CREBBP, CREBRF, CREM, CRY1, CRY2, CSNK2B, CSRNP1, CTBP1, CTDP1, CUX1, DAP, DBP, DBX1, DDX3X, DEDD, DHX9, DLX2, DMRT1, E2F3, E2F5, EBF3, EDA2R, EDEM2, EEF1A1, EGLN1, EGR1, EGR3, ELF1, ELF2, ELK3, ELK4, EN1, ENC1, ENO1, ENPP2, EP300, EPAS1, EPHA5, ERCC2, ERCC4, ESRRA, ETS1, ETS2, ETV1, ETV2, ETV4, ETV6, FER, FHL2, FOS, FOSB, FOSL1, FOSL2, FOXC1, FOXC2, FOXD2, FOXE3, FOXF1, FOXF2, FOXJ2, FOXK1, FOXK2, FOXL1, FOXN2, FOXO1, FOXO3, FOXO6, FOXP1, FOXP2, FZD1, FZD4, GABPB1, GATAD2A, GATAD2B, GLI1, GLI3, GLI4, GLIS3, GPBP1, GPBP1L1, GREM1, GSK3B, GTF2A1, GTF2B, GTF2H5, GTF2IRD1, GTF3C1, GTF3C6, HAND2, HCFC1, HDAC2, HDAC4, HDAC5, HDAC7, HES1, HES4, HEY1, HGF, HIC1, HIPK1, HIVEP2, HLX, HMG20A, HMGA2, HMGB1, HMGB2, HMOX1, HNRNPK, HOXB1, HRAS, HTT, ID1, ID2, ID3, IKBKB, IL6, IRF1, IRF7, IRX5, IVNS1ABP, IWS1, JAZF1, JUN, JUNB, JUND, KAT2B, KAT5, KAT6A, KAT6B, KAT8, KCTD1, KCTD15, KDM3A, KIRREL1, KLF10, KLF11, KLF12, KLF13, KLF14, KLF15, KLF16, KLF4, KLF6, KLF7, KLF9, KRAS, LCOR, LDB1, LHX8, LMO4, LZTFL1, LZTR1, MACROH2A1, MAFB, MAFF, MAFG, MAFK, MAMSTR, MAPK11, MAPK3, MAPK8, MAX, MAZ, MDM2, MED13, MED14, MED24, MED27, MEF2C, MEF2D, MEIS1, MEIS2, MEOX2, MESP2, MET, METTL21A, MGA, MID1, MITF, MKX, MLX, MMP14, MNT, MORF4L1, MRPL36, MRTFA, MSC, MSL3, MSX1, MSX2, MTDH, MTF2, MXI1, MYBL2, MYC, MYF6, MYNN, NAA15, NAB1, NAB2, NACC2, NCOA6, NFAT5, NFATC1, NFATC3, NFATC4, NFE2L1, NFE2L2, NFIA, NFIB, NFIC, NFIL3, NFIX, NFKB1, NFKB2, NFKBIA, NFKBID, NFKBIZ, NFX1, NFYA, NGF, NLK, NOCT, NOD1, NOD2, NPAS1, NPAS2, NR1D1, NR2C1, NR2C2, NR2F1, NR2F2, NR2F6, NR3C1, NR4A2, NR4A3, NR5A2, NR6A1, OCA2, ORAI1, ORC6, OSR1, PARD6A, PATZ1, PAX6, PAX8, PAX9, PBX3, PCGF2, PDGFC, PER1, PER2, PHC2, PHF20, PHTF2, PIAS4, PITX3, PKD1, PKNOX1, PMF1, POGZ, POLR2H, POU3F3, PPARA, PPARG, PPARGC1A, PPP1R13L, PRCC, PRDM1, PRDM5, PRKAA1, PRKCA, PRKCD, PRKCE, PRKCH, PRKCQ, PRKD1, PRKD2, PRMT2, PRNP, PRRX1, PRRX2, PSMA7, PTCH1, PTEN, PTTG1IP, RAB23, RARA, RARG, RBFOX2, RBPJ, RCOR1, RCOR2, REL, RELA, RELB, RERE, REST, RFX8, RIPK1, RIPK2, RNF10, RNF19A, RNF4, RORA, RORB, RREB1, RUNX1T1, RUNX3, RXRA, RXRB, SATB2, SCAND1, SDCBP, SF1, SGK1, SIAH1, SIN3A, SIRT1, SIX1, SIX2, SIX3, SIX5, SKOR1, SLC2A4RG, SMAD2, SMAD3, SMAD5, SMAD6, SMAD7, SNAI1, SNAI2, SNAPC2, SOX12, SOX4, SOX6, SOX9, SP1, SP3, SPEN, SPHK1, SRCAP, SREBF1, SRF, SRI, STAT1, STAT3, STAT5B, STAT6, STK4, STON1, SUB1, SUPT3H, TAB2, TACC1, TADA2A, TADA2B, TAF12, TAF1C, TAF4, TAF6L, TBK1, TBPL1, TBX18, TBX2, TBX3, TCEAL1, TCF20, TCF25, TCF3, TCF4, TCF7L2, TEAD1, TEAD3, TEAD4, TEF, TFAM, TFAP2A, TFAP2B, TFAP2C, TFAP4, TFB1M, TFE3, TFEB, TGFB1, TGFBR3, TGIF1, TGIF2, THBS1, TICAM1, TLE4, TLR9, TNFAIP3, TNFSF18, TRAF3, TRERF1, TRIB1, TRIB2, TRIM22, TRIM25, TRIM31, TRIM62, TRIM8, TRPS1, TSC22D1, TSC22D2, TSC22D3, TSC22D4, TSHZ3, TTC8, TUT4, TWIST1, TWIST2, TXN, UBC, UBE2I, UBTF, USF2, VDR, VEGFA, VEZF1, WNT2, WNT5A, WWTR1, YAF2, YAP1, YBX1, YEATS4, YWHAZ, YY1, ZBTB1, ZBTB16, ZBTB17, ZBTB20, ZBTB35, ZBTB38, ZC3H12A, ZEB1, ZEB2, ZFAT, ZFHX3, ZFHX4, ZFP28, ZFP36L1, ZFP36L2, ZFPM1, ZFPM2, ZHX1, ZHX2, ZHX3, ZIC1, ZKSCAN4, ZKSCAN5, ZMYM2, ZMYND8, ZNF140, ZNF146, ZNF215, ZNF217, ZNF219, ZNF225, ZNF229, ZNF267, ZNF274, ZNF281, ZNF292, ZNF302, ZNF311, ZNF320, ZNF367, ZNF384, ZNF396, ZNF398, ZNF436, ZNF438, ZNF461, ZNF496, ZNF518B, ZNF521, ZNF622, ZNF668, ZNF696, ZNF75D, ZNF789, ZNF83, ZRANB2

Column: 12864_2016_3077_MOESM2_ESM.xlsx-Sheet_S5-Unnamed_64
Genes (458): ABRA, ABT1, ACOD1, ADAM8, ADNP, AFF1, AFF4, AHR, AKNA, ALX1, ANKRD42, ANXA3, APBB2, AR, ARHGEF2, ARID3A, ARID5B, ARNT2, ATF1, ATF3, ATF4, ATF7IP, ATG7, BACH1, BACH2, BATF3, BAZ2A, BBS10, BCL10, BCL3, BCL6, BCLAF1, BCOR, BEX1, BHLHE40, BHLHE41, BMAL1, BMPR1A, BNC2, BTAF1, BTG2, CAMK1D, CCND1, CCND3, CDCA4, CDCA7, CDK5, CDK9, CDYL, CEBPB, CEBPD, CEP162, CERS6, CFLAR, CHD4, CITED2, CLU, CMIP, CNOT7, CREB1, CREB3, CREB3L1, CREB3L2, CREB5, CREBRF, CREM, CRY1, CSRNP1, CTCF, CTDP1, DBP, DBX1, DDR2, DDX3X, DEDD2, DHX9, DLX2, DMTF1, DOT1L, EDA2R, EEF1A1, EGR1, EGR3, EHF, ELF1, ELF2, ELF3, ELK1, ELK3, ELK4, EN1, ENO1, ENPP2, EPAS1, ERCC4, ESX1, ETS1, ETS2, ETV1, ETV3, ETV4, ETV6, EYA3, FBXW7, FOS, FOSB, FOSL2, FOXC1, FOXF1, FOXF2, FOXJ2, FOXJ3, FOXK1, FOXK2, FOXL1, FOXN2, FOXO1, FOXO3, FOXP1, FZD2, FZD4, GABPB1, GAS7, GATA2, GATA3, GATAD2A, GFI1B, GLI1, GLI3, GLIS2, GLIS3, GPBP1, GPBP1L1, GREM1, GTF2A1, GTF2B, GTF2IRD1, GTF3C1, HBP1, HCFC1, HDAC5, HDAC7, HES1, HEY1, HHEX, HIC1, HIF1A, HIF3A, HIPK2, HIVEP1, HIVEP2, HIVEP3, HMGA2, HMGB1, HNRNPD, HNRNPK, HOXB1, HOXB2, HSF1, HTT, ID1, ID2, ID3, IFI16, IL6, IRAG1, IRF1, IRF7, ISL2, IVNS1ABP, JAK2, JUN, JUNB, JUND, KAT2B, KAT5, KAT6A, KAT6B, KCTD15, KDM3A, KDM5B, KIRREL1, KLF10, KLF11, KLF12, KLF14, KLF15, KLF16, KLF4, KLF6, KLF7, KLF9, LBX2, LCOR, LDB1, LDB2, LHX1, LMO4, LMX1B, LZTR1, LZTS1, MACROH2A1, MAFF, MAFK, MALT1, MAP3K13, MAPK10, MAPK11, MAPK14, MAPK9, MAZ, MECOM, MEF2D, MEIS1, MEIS2, MET, METTL21A, MGA, MIS18BP1, MITF, MLX, MMP14, MNT, MORF4L2, MRPL36, MSRB2, MSX2, MTA3, MTDH, MXI1, MYB, MYC, MYNN, NAB1, NCOA6, NFAT5, NFATC1, NFE2L1, NFE2L3, NFIA, NFIB, NFIL3, NFKB1, NFKB2, NFKBIZ, NFYA, NFYC, NGF, NKX6-3, NLK, NOC2L, NOCT, NOD1, NOD2, NPAS2, NR1D1, NR2C1, NR2F1, NR2F2, NR3C1, NR4A2, NR4A3, NR5A2, NR6A1, ORAI1, OSR1, PARD6A, PATZ1, PAX6, PBX1, PCGF2, PCNA, PDGFC, PDLIM1, PELI1, PER1, PHC2, PHF20, PIAS1, PIAS4, PIM1, PITX2, PKD2, PKNOX2, PLAG1, PLPP3, POU3F1, PPARGC1A, PPARGC1B, PPP1R13L, PRCC, PRDM14, PRDM2, PRKCA, PRKCH, PRKD2, PRNP, PRRX1, PTCH1, PTGIS, PTTG1, PTTG1IP, RAF1, RARA, RARG, RBFOX2, RBPJ, RCOR1, REL, RELB, RELT, RERE, RFX8, RGCC, RIPK1, RIPK2, RORA, RPS27A, RREB1, RUNX2, RXRA, SALL4, SCAND3, SCARF1, SF1, SGK1, SIK1, SIM1, SIRT1, SIX1, SKOR1, SMAD2, SMAD6, SMAD7, SNAI1, SNAI2, SNAPC1, SNAPC2, SORT1, SOX11, SOX4, SOX5, SOX9, SP1, SP100, SP3, SPOPL, SRCAP, SREBF1, SRF, STAT5B, STAT6, SUB1, SUPT3H, TAB2, TACC1, TAF12, TAF4, TAF6L, TAX1BP1, TBK1, TBL1X, TBPL2, TBX6, TCF12, TCF4, TCF7L2, TEAD1, TEAD3, TEF, TFAM, TFAP2A, TFAP4, TFB1M, TFE3, TGFB1, TGFBR3, TGIF1, TGIF2, THBS1, THRB, TICAM1, TLE1, TLR4, TLR9, TNFAIP3, TNFSF11, TNFSF18, TNFSF4, TP53, TRAF1, TRAF2, TRAF3, TRAF6, TRERF1, TRIB1, TRIB2, TRIM25, TRIM62, TRIM8, TRPS1, TSC22D2, TSC22D3, TWIST1, UBC, UBE2V1, UBTF, UFL1, USF2, VEGFA, WNT16, WNT5A, WWOX, WWTR1, YAP1, YBX1, YEATS4, YWHAZ, ZBTB1, ZBTB16, ZBTB35, ZBTB38, ZC3H12A, ZEB1, ZEB2, ZFHX3, ZFHX4, ZFP36L1, ZFP36L2, ZFPM1, ZFPM2, ZHX1, ZHX2, ZHX3, ZKSCAN2, ZKSCAN5, ZMYND8, ZNF138, ZNF217, ZNF219, ZNF229, ZNF274, ZNF292, ZNF345, ZNF384, ZNF436, ZNF438, ZNF449, ZNF496, ZNF518B, ZNF521, ZNF622, ZNF668, ZNF696, ZNF782, ZNF789, ZNF90, ZSCAN22

Column: 12864_2016_3077_MOESM2_ESM.xlsx-Sheet_S5-Unnamed_65
Genes (483): AATF, ABRA, ABT1, ADAM8, ADNP, ADNP2, AHCTF1, AHRR, AIM2, AKNA, AKT1, AMH, APBB1, APEX1, ARHGEF2, ARID3A, ARID5B, ARRB1, ARRB2, ARX, ASH1L, ATF1, ATF2, ATF5, ATOH8, BACH1, BATF3, BAZ2A, BCL3, BCL6, BCLAF1, BCOR, BHLHE40, BMAL1, BPTF, BRD3, BTAF1, BTF3, BTG2, CAMK1G, CARD8, CBFA2T3, CBFB, CBL, CCND1, CCND2, CCND3, CD19, CD40, CDCA4, CDCA7, CDCA7L, CDK5, CDK9, CDKN2A, CDYL, CEBPA, CEBPB, CEBPD, CEBPE, CEBPG, CERS2, CERS6, CFAP20, CFLAR, CHD4, CITED2, CITED4, CMIP, CMKLR1, CNBP, CNOT7, CREB3L1, CREB3L4, CREG1, CREM, CSRNP1, CTDP1, CTNNB1, CTNNBIP1, CUX1, CYLD, DBP, DDX3X, DHX9, DIDO1, DLX1, DLX2, DMTF1, DR1, DRAP1, DYRK2, E2F2, E2F3, EEF1A1, EGR1, ELF2, ELF4, ELK3, ELK4, ELOA, ENO1, ESRRA, ETS2, ETV1, ETV2, ETV3, ETV6, EZH2, FBXW7, FER, FLNA, FOS, FOSB, FOSL2, FOXC1, FOXJ2, FOXK1, FOXK2, FOXN2, FOXO3, FOXP1, FOXP2, FUBP1, GABPB1, GAS7, GATA2, GATAD2A, GFI1, GLI4, GLIS2, GLIS3, GSK3B, GTF2H1, GTF2IRD1, GTF3A, GTF3C1, HCFC1, HCK, HDAC2, HDAC5, HDAC7, HES4, HES6, HEY1, HHEX, HIC1, HIF1A, HIPK1, HIPK2, HIVEP1, HIVEP2, HIVEP3, HLX, HMGA1, HMGB1, HMGB2, HMOX1, HNRNPD, HNRNPK, HSF5, HTT, ICAM1, ID1, ID2, IKBKB, IKBKG, IKZF1, IL1B, IRAK1, IRAK3, IRF1, IRF2, IRF5, IRF7, IRF8, IRX3, IRX5, ISL2, IVNS1ABP, IWS1, JAZF1, JDP2, JUN, JUNB, JUND, JUP, KAT5, KAT6B, KAT8, KCTD15, KDM1A, KDM3A, KDM5B, KLF10, KLF13, KLF15, KLF16, KLF2, KLF4, KLF6, KLF7, KLF9, LCOR, LDB1, LITAF, LMO2, LMO4, MAFB, MAFF, MAFK, MALT1, MAMSTR, MAP3K7, MAPK14, MAPK3, MAPK9, MAPKAPK3, MAX, MAZ, MBD1, MDM2, MECP2, MED24, MEF2D, MIS18BP1, MNDA, MNT, MNX1, MRPL36, MTA1, MTDH, MTF2, MTPN, MXI1, MYB, MYBBP1A, MYBL2, MYC, MYNN, NAB2, NACA, NACC2, NFAM1, NFAT5, NFATC1, NFATC2, NFATC3, NFE2L1, NFIC, NFIL3, NFKB1, NFKB2, NFYC, NLRC5, NOC2L, NOCT, NOD1, NOTCH1, NR1D1, NR1H2, NR2F2, NR2F6, NR3C1, NR4A1, NR4A2, NR4A3, NR6A1, NRF1, OLIG1, ORAI1, ORC6, OSR1, PARD6A, PARP1, PARP10, PATZ1, PAX5, PCGF2, PEG3, PER1, PHF20, PHTF1, PIAS1, PIDD1, PKNOX1, PLAGL2, PLK1, POGZ, POLR2A, POLR2C, POLR2D, POLR2E, POLR2L, POU2F1, POU2F2, POU5F1B, PPARA, PPARD, PPARG, PPARGC1B, PPP1R13L, PRDM1, PRDM2, PRKCA, PRKCB, PRKCD, PRMT2, PSMA6, PTCH1, PTTG1IP, PURA, RAD23B, RARA, RARG, RASSF1, RAX2, RBBP8, RBPJ, RCAN1, RCOR1, RCOR2, REL, RELT, RERE, REST, RFX1, RFX8, RGCC, RIOX2, RIPK1, RNF4, RPS27A, RPS3, RPS6KA1, RPS6KA5, RREB1, RUNX3, RXRA, SATB2, SCAND1, SCRT1, SCRT2, SHH, SIAH1, SIK1, SIN3A, SIVA1, SIX2, SIX5, SKI, SKOR1, SLC2A4RG, SMAD3, SMAD4, SMAD7, SMARCA4, SNAI1, SNAI3, SNAPC2, SNAPC5, SOST, SOX12, SOX4, SP1, SP100, SP110, SP3, SPEN, SPI1, SRCAP, SREBF1, SRF, SRI, STAT3, STAT6, STK4, SUB1, SUPT3H, TACC1, TACC3, TADA2B, TAF11, TAF4, TAF4B, TAF5, TAF6L, TARDBP, TBK1, TBL1X, TBX2, TCEA1, TCF20, TCF24, TCF25, TCF3, TCFL5, TEF, TFAP2A, TFAP4, TFB1M, TFE3, TFEB, TGIF1, THBS1, TLE4, TLR2, TLR4, TNFAIP3, TNFRSF10A, TNFRSF11A, TNFRSF4, TNFSF13B, TNFSF4, TRAF2, TRAF3, TRERF1, TRIB1, TRIB2, TRIM22, TRIM25, TRIM27, TRIM31, TRIM38, TRIM8, TSC22D2, TSC22D4, TSHZ1, TSHZ3, TXN, UBC, UBE2I, UBR5, UBTF, URI1, USF1, USF2, VAV1, VDR, VEGFA, VEZF1, WNT10B, WWP2, XBP1, XPO1, YBX1, YEATS4, YWHAZ, YY1, ZBED6, ZBTB16, ZBTB35, ZBTB48, ZC3H12A, ZEB2, ZFP1, ZFP36L2, ZHX2, ZKSCAN1, ZKSCAN4, ZKSCAN5, ZMYND8, ZNF121, ZNF207, ZNF217, ZNF24, ZNF253, ZNF263, ZNF281, ZNF292, ZNF311, ZNF317, ZNF33A, ZNF35, ZNF367, ZNF384, ZNF398, ZNF432, ZNF467, ZNF496, ZNF639, ZNF668, ZNF74
